Paper: PMC10581457
Source: Rummagene, which extracts columns of genes from supplementary tables. Genes are given as human symbols even where the study used another organism, and not in the table's order.

Column: pbio.3002329.s030.xlsx-Naming-Pre_colonised_mice_challenged_with_second_strain
Caption: (FoV) taken from multiple tissue sections. Raw data used to produce figure available in **S7 Data**  Inflammatory scoring for histological sections of mouse small intestine and colon.Data used to produce S4 Fig.(XLSX)  Click here for additional data file
Genes (6): GPANK1 C6orf47 BAG6 MSH5 CLIC1 PRB3
